Source: Rummagene, which extracts columns of genes from supplementary tables. Genes are given as human symbols even where the study used another organism, and not in the table's order.

Genes (50): AGK, CCL14, CCL18, CCL19, CCL21, CCL5, CCR5, CD163, CD19, CD22, CD27, CD48, CD79A, CXCL13, CXCL9, CXCR4, EBI3, ENTPD1, GZMA, GZMK, HDAC3, HLA-G, HRAS, ICOS, IL17RA, IL2RB, IL32, IL6R, IL7R, IRAK1, ITGAE, ITK, KLRB1, LCP1, LTB, MS4A1, MX1, NCAM1, PRF1, PSEN1, SELL, SERPING1, TGFB2, THBS1, TIGIT, TMEFF2, TNFRSF11A, TNFSF13B, TOLLIP, TREM2
Column: DataSheet1.csv--group

Paper: PMC12488587
